Paper: PMC11837577
Gene lists read by software from the paper's tables and supplementary files (Rummagene). Names were converted to human gene symbols, whatever the organism studied; row order is not kept.

Column: 12935_2025_3671_MOESM10_ESM.xlsx-Table_S2A-Unnamed_1
Genes (12): ERBB2, TP53, MYCBP2, KRAS, SMARCA4, ARID1B, MSH6, SMAD4, TGFBR2, CDKN2A, MET, PBRM1
